Gene lists read by software from the paper's tables and supplementary files (Rummagene). Names were converted to human gene symbols, whatever the organism studied; row order is not kept.

Genes (7): PPFIA4 PPARGC1A LBX2 LRP2 GPR156 CPT2 PANX2
Column: fonc-12-1009698.nxml--Univariate_Cox_analysis
Caption: results of univariate and multivariate Cox regression analyses for the 9-DEGs are displayed in **Table 1**  Univariate and Multivariate Cox analysis resultsgeneCPT2PPARGC1ALBX2PANX2LOC339674GPR156PPFIA4LRP2MBL1P

Genes (778): ADAMTS18 CALCB IGF2 SLIT3 SLC14A1 GPR21 ARL9 SFRP2 NEUROG3 LRAT MYH3 NPAS4 PLXNA4 CFAP54 PCDHA10 MUCL3 ANGPTL1 AVPR1A NPR3 NRG3 ERICH3 AFF3 SYN2 PDZRN4 SCN7A GJB6 RTL3 MGARP STEAP4 LRRC7 IGF1 SIGLEC1 CTSG NTF4 CD79B ASTN1 CDH2 ADAMTS16 PRSS21 IL17A IL31RA PRPH S100A1 MCEMP1 GJA3 GRIN2A CHRDL1 ANGPTL7 SLC5A4 C5orf46 AMY1A SFMBT2 SLC8A2 ATP1A2 FCRL6 IQSEC3 F5 PDE2A CCDC80 PRG4 PTGIS OMG CCDC141 SPRR3 TNNT3 BARX1 GDF5 MYH13 RETN FPR2 C10orf105 ZNF677 GUCY2D THBS4 SCN2A ELMOD1 IL6 KIF1A ABCA9 TTC24 PPP4R4 CD163 ABI3BP NLRP1 SGCG ITGAD NGFR RYR2 CD300E ANKRD53 SYNPO2L NAV3 ESRRB PNCK STMN4 CXCL5 PTPRZ1 ELANE HS3ST2 ALK THSD7B TACR1 RANBP3L PDE1B IMPG2 OLFM1 PPP1R1A LRRN2 DEFA6 EBF2 CNTN2 PRIMA1 CIDEC CYP8B1 ECRG4 ATP1B2 RGR SPDYE2 SPRR2D CSF3R PHYHIP ARC GRIA1 H2BC26 CCN5 CAMK2B FCRL1 UNC45B GRIN3B PTX3 GFPT2 KIAA0408 SPP1 SP8 CCNA1 FAM43B ADSS1 CTNND2 SFRP1 HMX2 CDH19 RASGRP4 ACTN2 TSPAN32 CCK ADGRB3 NXPH2 TIMD4 BAALC TMEM213 SHISAL2A SYPL2 KLHL33 SMCO3 NLGN1 ADH1B SNCA ASPA BEX1 VAX2 PGA3 NIBAN3 RERGL ASPNAT SYNPO2 LMX1B C1QTNF7 IGSF11 CCDC178 TDRD10 PRSS41 GRIP2 KCNS2 SCRG1 ABCA6 PCDHB5 LAMP5 SLC7A10 MASP1 SULT2A1 HSD11B1 TFF2 TCEAL2 CFAP96 NTN5 ATP6V1B1 KCNK3 LVRN DCLK1 DPYSL5 ZDHHC22 M1AP HMX3 GFRA2 IGFN1 STUM NTSR1 FGB PLAAT5 SERPINE1 INA NHSL2 ICAM5 TRARG1 CSF3 CPN1 SNAP91 DPT FHL1 VWA3A FABP4 SALL2 PLP1 PLA2G2D S1PR3 ANKS1B ZNF385D FMO2 ADGRE3 HCAR2 NRXN1 C19orf38 GPM6A DIRAS1 SLC17A7 CDH4 F13A1 C16orf89 SLC5A8 LEP CHI3L2 CP SPRR2A TREML1 RASGRP2 ANKRD55 CNKSR2 MGAT5B TPO CCDC154 CLEC4G ST8SIA3 SLIT2 HCAR3 C20orf203 DCHS2 TNXB CRYAB CYP11A1 FZD10 KLF17 CSMD1 FCN1 PMP2 LBP HTRA4 SLC35F3 CCDC33 SLFN14 ARMH1 LINGO2 PURG PREX2 FXYD1 JAKMIP2 P2RX7 MMP20 ZNF835 TDRD9 FAM181B GPR156 BSN PCYT1B CLEC12B LGI1 FCRLA CMTM5 B3GAT1 KEL TENM1 HP KCNA1 SHISA9 HPD NSG2 GDF6 BEND4 CCDC158 WNT3A COL19A1 SLFN12L SMIM43 LY6K TCF15 ALPL TACR2 PANX2 EBF3 MARCO PCSK1N CPT1C GPR88 NMUR2 TLR10 CNR1 CCBE1 MAPK4 CADM3 SERPINB2 MCHR1 RBP7 LHB PAPPA2 UPK3B CTNNA3 CNTN1 ACADL PM20D1 BNC1 PEG10 RGS22 PAK3 SLC6A17 GALNT13 HSPB7 SIX1 SOX10 PCDHGA4 GDF1 SFRP5 ADHFE1 KCNE1 UNC5A CFAP58 GALNT15 ADCY5 PRND PPFIA4 COL22A1 ZNF804A GRIA3 AQP5 SPRED3 KLHL14 SEMA3E MATN3 SNX32 SLC11A1 RTBDN ERBB4 NRG2 DRC7 HPCAL4 LYVE1 WNT9B UCHL1 KCNG2 GRM7 PLXNB3 NTRK1 DES SCN11A PRRT4 RSPO1 KRT75 ANXA8L1 SLC34A2 METTL24 BACH2 RSPO2 APCDD1L THSD7A CD19 HOMER2 OGN PGC ZNF667 CNR2 FMN2 PTPRN TBX1 CMA1 GALNT14 SYT6 CLEC2L P2RX6 BPIFB1 SERTM1 CACNA2D1 ATP8A2 BAAT PPP2R2B KIF5A FDCSP CCL16 STK32B GRPR BCHE CARNS1 TLX3 PADI3 APOA1 PCDH10 SVEP1 NOVA1 ADRA1A HTR3A PCP2 FLG SLC26A9 CYTL1 NEXMIF ADAM33 GNAO1 FILIP1 RNF175 MAB21L1 CETP VSTM1 CALB2 ADD2 LRRC4C ELAVL4 PLAC9 ORM1 FOLR2 SUSD4 MCF2 KCNK2 IGSF21 CDO1 PI16 PADI4 PTPN5 CYP46A1 IL26 NPTX1 ITIH4 EPHA7 C12orf42 BHMT CYP1A1 OLR1 IRX6 ZNF208 SERPINB3 RTL5 FIGN RBPMS2 PALMD IL24 ATP2B3 TSHZ2 SCN2B ZBTB16 KCNQ5 ACKR5 OSBPL6 CXCR5 DCAF12L2 PRELP TDRD12 ITGA7 CDH8 PCDHA3 EXTL1 RTP5 MYOM1 GAMT PCDH9 OTC DGKI RETNLB AOC3 EN1 ARRDC5 SFTPD THRSP ITGAM ABCB5 ERICH4 DKKL1 HSPB6 AOX1 MEOX2 PARP15 ABCG4 CCL19 DLGAP2 TRO GPR27 LY6D SVOP KLRC4 SERPINB7 DNAJB13 MIA PTGDS ADIPOQ CC2D2B FXYD4 SLC4A9 CCL25 CHRNB4 FCGR2C EEF1A2 GRIN2C COL25A1 ROPN1B NLRP12 PLAAT1 SPRR1B GRM6 TLX2 ANK2 SYNDIG1L POPDC3 MAGEA11 SV2B WIF1 GFRA1 DUSP9 BOC NOL4 C17orf78 NCR1 RPH3A KCNJ5 INHA RORB MMP23B SLC34A3 SLC7A14 PTH1R CCL7 MAMDC2 AKAP4 LOXHD1 BEND5 PNMA3 ZYG11A PLIN4 SYNGR3 STAB2 CSDC2 ANKRD1 PYGM ZNF727 SYNM NTNG1 C7 RFX8 KIR2DL3 GAP43 MYO16 AGTR1 SLC7A2 CCL14 SBSN HOXC13 NRSN1 SNAP25 CASKIN1 HAMP LCN8 ZIC1 KLHL30 HAND2 RXRG SCN9A CGB7 FCRL3 HABP2 TMEM59L GPIHBP1 CACNA1I DLG2 MMRN1 ABCA8 PCDHGA12 ADGRD1 SFTPA1 GRK7 HBQ1 FOXD3 NPR1 SELP SLITRK2 PCP4L1 PIEZO2 RIC3 KRT40 STPG3 ADH1A FGF7 LMOD1 PCDHA2 PCDHA1 ELOVL2 FLNC CASQ1 PACSIN1 CLEC4F SFTPB CORO6 DMGDH BHMT2 SLC6A16 HHIPL2 CHRNA6 MOV10L1 UPK1B MUSK NALCN NEFM SGCA HOXC10 ABCC9 OLIG1 PDZD4 CPXM2 DPEP2 KCNJ15 MAP1LC3C SORCS1 PROK2 HEPACAM HTR2B SMC1B ZFHX4 MGP CLEC17A PDE6B RAB3C HES7 CPEB1 PCDHA8 CNN1 RYR1 DPP6 LILRA4 CACNA1G TUB FXYD7 CDH23 PAK5 MLANA PKHD1L1 MYCBPAP CLDN11 LCN10 ASIC3 CHST9 BEST3 ZFPM2 ORM2 CTNNA2 ELAVL3 FCAR PDGFRL HEPN1 TIAM1 KCNIP1 NUDT11 CAMK2A ADAMTS10 CD36 DRC11 C5orf58 GABRA4 NOG ODAD1 OPRL1 KIR3DL2 ATP1A3 CLCNKB SERPINA7 PCDHGC5 CHODL LGALS12 CALY GFAP ZNF676 CPA2 SCN3B SPATA46 DSCAM FAM228A PKNOX2 SIGLEC11 GRIK5 MTTP ARK2C PCDHB6 TBX5 MS4A12 PLIN1 LILRB5 GALNT16 NECAB2 PCDHA6 CYP1B1 RNF150 PKD1L2 TLL1 FCER2 OR2B6 BLK FCGR2B SLC5A5 KCNT2 MSH4 ERVFRD-1 NME8 JPH2 NTS LCNL1 PNMA6A PTH2R LDB3 FAM20A THEM5 TCL1A MYH11 TSKS DAZL TAF7L C6 COLEC12 CUX2 TMEM130 PSD CD300LG MYOZ1 DPYSL4 SLITRK4 RIMS4 CR1 ADRB3 ADGRB1 ACSM5 ZNF385B ITGA10 ODAD3 RELN TTR PRKAA2 CCL23 SPEG HRH2 SIAH3 MS4A1 CILP2 HAS1 ACKR1 VEGFD NRK HCN2 SMTNL1 DBH CAPN11 HSD17B3 KCNB1 SYCE1 LRRC55 DPY19L2 CASQ2 MYOZ3 KCTD19 GPX3 HTR2A LHFPL4 PRRG3 WSCD2 LONRF2 XKR4 AQP2 CILP
Column: Table_4.csv--Supplementary_Table_4
Caption: We identified 853 RS-related DEGs ( **Supplementary Table 4**)  Click here for additional data file

Genes (32): LAIR1 TNFRSF9 LAG3 TNFRSF12A TIGIT TNFSF9 CD276 CD200 IL2RB CD200R1 TNFRSF18 PDCD1 CD28 CD274 PDCD1LG2 BTLA HAVCR2 CD40 TNFSF4 CTLA4 IDO1 CD40LG ADORA2A CD80 LGALS3 CD27 ICOS TNFRSF4 CD86 CEACAM1 PVR TNFRSF14
Column: Table_1.xlsx-Supplementary_Table_1-Supplementary_Table_1
Caption: between the high- and low-risk groups. Next, we examined 32 key immune checkpoints ( **Supplementary Table 1**)  Click here for additional data file

Paper: PMC9714635
